Paper: PMC10707471
Source: Rummagene, which extracts columns of genes from supplementary tables. Genes are given as human symbols even where the study used another organism, and not in the table's order.

Column: ijms-24-17020.nxml--Gene
Caption: cancer types or associated diseases, which, however, have not yet been associated with OC (**Table 4**)  Candidate OC predisposition genesABRAXAS1 (FAM175A)ATRAPCBAP1BARD1BLMBMPR1ABRATCNKSR1CDKN2ACHEK2ERCC3FANCAFANCCFANCLFANCMFHMEN1MRE11NBNNF1PIK3C2GPOLD1POLEPOLKPTENRAD50RAD51BRAD52RAD54BRAD54LRB1RTEL1SLX4TP53TSC2VHLWT1XRCC3
Genes (14): ATM BRCA1 BRCA2 BRIP1 DICER1 MLH1 MSH2 MSH6 PALB2 PMS2 RAD51C RAD51D SMARCA4 STK11
